Paper: PMC13704121
Gene lists read by software from the paper's tables and supplementary files (Rummagene). Names were converted to human gene symbols, whatever the organism studied; row order is not kept.

Column: v1.xml-Table_1-Gene_Region
Genes (8): AR, AUTS2, EBF1, EDA2R, HDAC4, HDAC9, IRF4, WNT10A
